Paper: PMC12211185
Source: Rummagene, which extracts columns of genes from supplementary tables. Genes are given as human symbols even where the study used another organism, and not in the table's order.

Column: 12964_2025_2323_MOESM2_ESM.docx-1-Possible_TF
Genes (16): RBPJ, YY2, ZBTB12, SPDEF, TFDP1, NHLH2, TCF4, MYC, ZNF93, TP53, ZFP57, SIX2, ZNF416, FOXO4, FOXO3, FOXO1
